Paper: PMC11903656
Gene lists read by software from the paper's tables and supplementary files (Rummagene). Names were converted to human gene symbols, whatever the organism studied; row order is not kept.

Column: 41698_2025_850_MOESM1_ESM.pdf-2-Unnamed_0
Genes (7): TCEAL1 FBXO15 FGFR2 USP8 HSP90AA1 MT-CO2 ARID1A

Column: 41698_2025_850_MOESM1_ESM.pdf-6-Supplementary_Table_1_siRNA_used_in_this_study
Genes (6): EEF1A1 FGFR2 EGLN1 ARID1B ARID1A USP8
